Gene lists read by software from the paper's tables and supplementary files (Rummagene). Names were converted to human gene symbols, whatever the organism studied; row order is not kept.

Genes (220): ABHD5, ACSS2, ACTN1, ADA2, ADCY4, AGAP4, AGAP6, AGO4, AGTPBP1, ANG, ANKRD55, ANTXR2, ANXA11, ARAP3, ARHGAP25, ARHGAP9, ARSG, ASGR1, ASGR2, ASRGL1, ATP2A3, BAZ2B, BRI3BP, BRICD5, C10orf105, CAMK2G, CARHSP1, CASP8, CCDC28A, CCM2, CCR2, CD300A, CD300LB, CD52, CD86, CELF2, CEP152, CEP19, CEP63, CIDEB, CKLF, CLCC1, CLEC10A, CLEC1A, CNPY3, COQ8A, COQ8B, CRTAP, CSAD, CTSC, CTSS, CYBRD1, DEF8, DGAT1, DGKD, DHRS7, DHX34, DOCK8, DUS2, EEF1AKMT3, EGLN1, ENKD1, EPG5, EVI2B, EXOSC5, FAM117B, FAM13A, FAM174A, FAM217B, FAM78A, FBP1, FCHO1, FES, FIG4, FZD2, GDE1, GLIPR1, GLIPR2, GPR160, GPSM2, HAL, HLA-DMB, HMOX2, HSD17B11, HSPA6, HSPBAP1, HVCN1, IDH1, IFFO1, IGF2R, IL6R, ING1, INPP5D, ITGA5, ITGB7, JARID2, JKAMP, JMJD1C, JPT1, KATNB1, KBTBD11, KIAA0319L, KIAA0513, KIT, KLHDC8B, LAT2, LBR, LIME1, LRCH4, LRRC75A, LTA4H, LTB4R, MAN2A2, MAP3K3, MAST3, MGST1, MGST2, MIS18BP1, MLLT11, MXD4, MYO1F, NHERF1, NHSL2, NIN, NLRP1, NLRX1, NPEPL1, NRG1, NUP214, OGFRL1, OPRL1, OXER1, PALLD, PARVB, PCED1B, PCGF1, PDZD8, PECAM1, PELI2, PFKFB4, PISD, PLCB2, PLXDC2, PPM1M, PPP1R12B, PPP1R3D, PPP4R1, PRAM1, PRKCSH, PRKCZ, PSD4, PSRC1, PSTPIP1, PXN, RAB11FIP1, RAB11FIP4, RAB37, RASSF1, RCBTB2, RERE, RHOT1, RNASE4, RNASE6, RNF166, RNF44, RPS6KA5, RTN3, S1PR4, SCPEP1, SEMA4D, SETD1B, SIGIRR, SIT1, SLC12A9, SLC16A5, SLC19A1, SLC24A4, SLC27A1, SLC27A3, SLC44A1, SLC44A2, SLCO3A1, SLF2, SLX1A, SNAI3, SORL1, SOX4, SPTSSA, SRPK2, SSBP2, SSH3, STAT5B, STX10, SULF2, TACC3, TALDO1, TBC1D10C, TBC1D20, TIMP2, TMCC3, TMEM45B, TMLHE, TMX4, TNFSF12, TRIM8, TSHZ3, TUFT1, TUT7, UBXN11, ULK1, VAMP1, VIPR1, VPS8, VSIR, WDFY3, WRAP73, ZNF362, ZNF467, ZNF746, ZYG11B
Column: pone.0097702.s009.xlsx-P0-Symbol
Caption: each stimulation separately (full composition of the clusters listed in EXCEL Files S1 & **S2**)  Listings of transcripts, Pam3CSK4 k-means clusters from Figure 2 . (XLSX)  Click here for additional data file

Genes (202): ABCA1, ABCE1, ACSL4, ACTB, ACTG1, ADAM17, ADCY10, ADGRE2, AGO1, AIMP2, AK2, ALCAM, ALG3, ALYREF, ANG, ANKRD13D, ANXA2, ANXA5, AP1B1, ARFGAP3, ARHGDIA, ASAP2, ATL3, ATP1A1, BACC1, BAZ1A, BOP1, CANX, CCNL1, CCT3, CD44, CD58, CDKN1A, CELF1, CES1, CLEC10A, CLTA, CNOT9, COLGALT1, CRELD2, CSK, CTSH, CYBB, CYP20A1, DESI1, DNAJC3, DNM1L, DNPH1, DPH3, DPP3, DYNLT3, EIF3B, EIF5A, ELK1, ETV3, FASN, FCER1G, FERMT3, FNDC3B, G3BP1, GCHFR, GEMIN4, GLMP, GNL3, GRINA, GTF3C6, GTPBP4, HCK, HEG1, HNRNPM, HSP90AA1, HSP90AB1, HSP90B1, HSPA5, HSPD1, HSPE1, HSPH1, IFNAR1, ILF3, JUNB, KIF3B, LACTB, LAIR2, LARP4, LARS1, LGALS1, LILRB2, LMNB1, LMNB2, LYN, MAD2L2, MAT2A, MCL1, MCOLN2, METTL1, MFGE8, MGLL, MIF, MLLT6, MORF4L2, MRPL14, MRPL15, MRTO4, MTHFD1L, MYC, MYDGF, N4BP1, NAT10, NCEH1, NDN, NME1, NR3C1, NRAS, NUP62, OSTC, P2RY2, P4HB, PAG1, PAICS, PAK1IP1, PARD6A, PDCD5, PDLIM5, PDSS1, PGK1, POFUT1, POTEM, PPP1R14B, PRDX1, PRDX4, PSMA1, PSMC3, PSMC4, PSMD1, PSMD14, PTGER2, PTGER4, PTPN2, PUM3, PUS3, QKI, RAB5A, RAB5C, RALGDS, RAN, RAPGEF6, RASSF4, RELA, RNASE4, RPF2, RPL34, RPS21, RPS24, RPS7, RRS1, SAXO6, SEC23B, SEC61G, SELENOS, SELENOT, SLC25A13, SLC30A1, SLC35B1, SLC44A1, SLC7A1, SOS1, SPCS3, STARD3NL, STIP1, SURF4, SWSAP1, SYNCRIP, TAF4B, TCP1, TFG, TFRC, TJAP1, TLNRD1, TM9SF4, TMED9, TMEM165, TMEM185B, TNS3, TOMM40, TOP1MT, TRIB1, TTL, TUBA1C, TYMP, UBE2E1, UCHL3, VPS37C, WDR12, WDR4, XBP1, YARS1, YRDC, YWHAG, ZBTB34, ZFP36, ZPR1, ZSWIM4
Column: pone.0097702.s009.xlsx-P1-Symbol

Genes (21): CCL2, CCL20, CCL3, CCL3L1, CCL3L3, CCL4L1, CCL4L2, CCL8, CCRL2, CD83, COXFA4L3, CXCL2, EBI3, EDN1, GPR84, IL1A, IL6, PLAU, SLC39A8, THBS1, TNF
Column: pone.0097702.s009.xlsx-P2-Symbol

Genes (106): ACOT9, ACP2, ADA, ADM, ADTRP, AK2, ANXA2, ATG7, ATP13A3, ATP1B3, ATP2A2, CALR, CALU, CCL19, CCNYL1, CD68, CFB, CHORDC1, COL13A1, COXFA4L3, CSTB, CTSB, CYFIP1, DLEU7, DMXL2, DNAJB11, DSE, EHD4, EMILIN2, ETS2, ETV5, FAAH2, FABP5, FCGBP, FKBP2, GK, GMPPB, GNA15, GNPDA1, GOSR2, GPR137B, HCN4, HIF1A, HK1, HMOX1, HNMT, HYOU1, IL10, IL18BP, KDELR2, LAD1, LAIR1, LDHA, LHFPL2, LILRA5, LYPD1, MANF, MAPK6, MB21D2, MCTP1, MGLL, MILR1, MS4A7, MT1A, MT1F, MT2A, MTHFD2, MYO7A, NIBAN2, NLN, P4HA1, PDIA6, PEA15, PFKFB3, PGA3, PGA5, PGM3, PLEKHO2, PLTP, PNKD, PRAMEF13, PSMC4, QSOX1, RAPH1, RHOU, RIN2, SDF2L1, SEH1L, SERPINB8, SGPL1, SLC30A1, SLC39A1, SLC43A3, SLCO4A1, SNX24, SPPL2A, STARD8, STT3A, SWAP70, TCEAL9, TIMP1, TTYH3, TUBA1C, TUBB, TUBB6, ZDHHC9
Column: pone.0097702.s009.xlsx-P3-Symbol

Genes (62): ACOD1, ARL5B, ATP5MC1, BATF, BATF3, BIRC3, BTG3, CASP5, CCL4, CCL4L2, CCM2L, CD40, CD80, CD83, CLEC4D, CLIC4, CXCL1, DNAAF1, DUSP5, EGR3, FEZ1, FFAR2, FSCN1, G0S2, GADD45B, GCH1, HCAR2, HCAR3, ICAM1, IL1B, IL1RN, IRAK3, KCNJ2, LAMB3, MAFF, MAP1LC3A, MAP3K8, MARCKS, MCTP1, NBN, NFKB2, NFKBIA, NFKBIZ, P2RX4, PIK3AP1, PLAGL2, PLAUR, REL, RNF144B, SLAMF7, SLC11A2, SLC2A6, SMG9, SMPDL3A, SOCS1, SOD2, SRC, TNFAIP3, TNFAIP6, TRAF1, ZC3H12A, ZC3H12C
Column: pone.0097702.s009.xlsx-P4-Symbol

Genes (24): C1QB, C1QC, CD163, CTSL, EMP1, EPB41L3, ETV5, GPNMB, HS3ST1, LGMN, MARCO, MS4A4A, MT1E, MT1G, MT1H, MT1X, NRP1, OLFML2B, PLIN2, PLPP3, SERPINB2, SLC16A10, SLCO2B1, SPP1
Column: pone.0097702.s009.xlsx-P5-Symbol

Genes (104): ADAM19, ALDH1A1, ANXA11, ASF1B, BMP6, C3orf62, CA4, CABIN1, CAMK2G, CAT, CCNJL, CCPG1, CCR2, CD1C, CD1D, CD300LF, CD302, CD40LG, CDA, CLEC7A, CMTM2, CPED1, CPVL, CREB5, CXCR2, CYP4F3, DENND10, DGLUCY, DPEP2, DPEP3, F2RL1, FCER1A, FRAT1, FRAT2, HEY1, HHEX, HMGB2, HSDL2, HVCN1, IKBIP, IMPA2, INKA2, IRAG2, ITPK1, KIAA0319L, KIF27, LAT2, LIN7A, MANSC1, MGST1, MMP25, MNDA, MPPE1, MPZL1, MS4A6A, MTARC1, MTMR11, NFE2, NHS, NLRP12, NUAK2, NUDT1, PANX2, PIP4P2, PLCB1, PLEKHG3, PYCARD, PYGL, RAB11FIP1, RAB37, RAP1GAP2, RBP7, REM2, RGS14, RGS2, RSPH3, RUNX2, S100Z, SAP30, SLC22A15, SLC24A4, SLC40A1, SLC45A4, SLC46A2, SMARCD3, SULT1A1, SULT1A4, SULT1B1, SVIL, SYTL1, TGFA, TKT, TLR6, TM6SF1, TMEM71, TNFRSF10B, TNFRSF10C, TSPAN32, TST, VCL, WLS, XKR8, ZDHHC1, ZNF185
Column: pone.0097702.s009.xlsx-P6-Symbol

Genes (134): ABCF1, ACSL1, AHR, AMPD3, AQP9, ARF4, ARHGAP31, AZIN1, B4GALT5, BCL2A1, BCL3, BID, BIRC3, BMF, BTG2, C1orf122, CASP4, CD44, CD82, CDC42EP2, CKAP4, CLEC4E, CSRNP1, CTPS1, CXCL8, CYP4B1, CYRIA, DCANP1, DDX21, DNAJA1, DNAJB9, DNAJC5, DUSP2, ECE1, EHD1, ELL2, EPM2AIP1, ETF1, FAM177A1, FCAR, FEZ1, FFAR3, FMNL3, FTH1, FUT4, GABPB2, GJB2, GPR35, GPR42, GPR65, GRAMD1A, GRINA, HIVEP1, HMGCS1, IER5, IFNGR2, IKBKE, INSIG1, IVNS1ABP, JUN, KLHL5, LGALS3, LIMK2, LONRF1, MOB3C, MTF1, NABP1, NCR3LG1, NECAP1, NFE2L3, NFKB1, NFKBIB, NFKBIZ, NOLC1, NOP16, NXT1, OXSR1, P2RX7, PDE4B, PIM2, PIM3, PIWIL4, PLEK, PLEKHF2, PLK3, PNPLA1, POU2F2, PPP1R15A, PPRC1, PSMA6, PSTPIP2, PTAFR, PTPN2, REL, RELB, RILPL2, RTN2, SERPINB9, SGK1, SGPP2, SIRPA, SLC15A3, SLC1A3, SLC25A24, SLC35B2, SLC7A5, SLPI, SMAD3, SOCS3, SOD2, SQLE, ST3GAL2, TANK, TCF7L2, TCFL5, TICAM1, TIFA, TLR2, TNFAIP2, TNFRSF4, TNIP1, TOM1, TP53BP2, TP53INP2, TRAF3, TRIM36, TRIP10, UBE2E1, UGP2, VILL, WTAP, ZBTB46, ZEB2, ZNF593
Column: pone.0097702.s009.xlsx-P7-Symbol

Genes (46): ADAMDEC1, ADAP2, ADGRE1, ADORA2A, ATF3, ATF5, C3AR1, CCL23, CXCL16, DRAM1, FABP5, HAMP, HILPDA, IER3, IL4I1, IRAK2, KYNU, LACC1, LAMP3, LILRB1, LILRB2, LILRB4, MAFB, MS4A7, NFKBIE, ORM1, ORM2, PFKFB3, PHLDA1, PI3, PLA2G7, PPARG, PPP1R17, PTGES, RGL1, SAMSN1, SDC2, SGPP2, SKIL, SLC39A8, SLC43A3, SMPDL3A, SUCNR1, TNFAIP6, TNIP3, UPB1
Column: pone.0097702.s009.xlsx-P8-Symbol

Genes (1155): ABCA1, ABCE1, ABCF1, ABHD5, ACAP1, ACOD1, ACOT9, ACP2, ACSL1, ACSL4, ACSS2, ACTB, ACTG1, ACTN1, ADA, ADA2, ADAM17, ADAM19, ADAMDEC1, ADAP2, ADCY10, ADCY4, ADGRE1, ADGRE2, ADM, ADORA2A, ADTRP, AGAP4, AGAP6, AGO1, AGO4, AGTPBP1, AHR, AIMP2, AK2, AKAP7, AKR1A1, ALCAM, ALDH1A1, ALG13, ALG3, ALYREF, AMPD3, ANG, ANKMY2, ANKRD13D, ANKRD55, ANKZF1, ANTXR2, ANXA1, ANXA11, ANXA2, ANXA5, AP1B1, AP1G2, APBB1IP, APOO, AQP9, ARAP2, ARAP3, ARF4, ARFGAP3, ARHGAP21, ARHGAP25, ARHGAP31, ARHGAP45, ARHGAP9, ARHGDIA, ARHGEF18, ARID3B, ARID5B, ARL5B, ARSG, ASAP2, ASF1B, ASGR1, ASGR2, ASRGL1, ATF3, ATF5, ATG4C, ATG7, ATL3, ATP13A3, ATP1A1, ATP1B3, ATP2A2, ATP2A3, ATP2C1, ATP5IF1, ATP5MC1, ATP6V1C1, AXIN1, AZIN1, B4GALT5, BACC1, BATF, BATF3, BAZ1A, BAZ2B, BCL2A1, BCL3, BICD2, BICRAL, BID, BIRC3, BMF, BMP6, BOP1, BPTF, BRD3, BRI3BP, BRICD5, BTBD2, BTBD7, BTG2, BTG3, C10orf105, C19orf25, C1QB, C1QC, C1orf122, C3AR1, C3orf62, CA4, CABIN1, CALCOCO1, CALR, CALU, CAMK2G, CAMLG, CANX, CAPRIN1, CARHSP1, CASP2, CASP4, CASP5, CASP8, CAT, CCDC28A, CCL19, CCL2, CCL20, CCL23, CCL3, CCL3L1, CCL3L3, CCL4, CCL4L1, CCL4L2, CCL8, CCM2, CCM2L, CCND3, CCNDBP1, CCNJL, CCNL1, CCNY, CCNYL1, CCPG1, CCR2, CCRL2, CCT3, CD163, CD1C, CD1D, CD300A, CD300LB, CD300LF, CD302, CD37, CD40, CD40LG, CD44, CD52, CD58, CD68, CD80, CD82, CD83, CD86, CDA, CDC42EP2, CDK19, CDKN1A, CDKN1B, CELF1, CELF2, CEP135, CEP152, CEP19, CEP63, CES1, CFB, CHMP1B, CHMP4B, CHORDC1, CIAO2A, CIDEB, CITED2, CKAP4, CKLF, CLCC1, CLEC10A, CLEC1A, CLEC4D, CLEC4E, CLEC7A, CLIC4, CLTA, CMTM2, CNNM3, CNOT9, CNPY3, CNST, COL13A1, COLGALT1, COMMD2, COQ8A, COQ8B, COXFA4L3, CPED1, CPVL, CREB5, CREBRF, CRELD2, CRLF3, CRTAP, CSAD, CSK, CSRNP1, CSTB, CTDSP2, CTNNB1, CTPS1, CTSB, CTSC, CTSH, CTSL, CTSS, CUL4A, CXCL1, CXCL16, CXCL2, CXCL8, CXCR2, CYB561D1, CYBB, CYBRD1, CYFIP1, CYLD, CYP20A1, CYP4B1, CYP4F3, CYRIA, DAPK1, DBP, DCANP1, DCP1A, DDRGK1, DDX21, DDX39A, DEF8, DENND10, DESI1, DGAT1, DGKD, DGLUCY, DHRS1, DHRS7, DHX34, DHX37, DLD, DLEU7, DMXL2, DNAAF1, DNAJA1, DNAJB11, DNAJB9, DNAJC3, DNAJC5, DNM1L, DNPH1, DOCK8, DPEP2, DPEP3, DPH3, DPP3, DRAM1, DSE, DUS2, DUSP2, DUSP28, DUSP5, DUT, DYNLT3, EAF1, EBI3, ECE1, EDN1, EEF1AKMT3, EFTUD2, EGLN1, EGR3, EHD1, EHD4, EI24, EIF3B, EIF4A1, EIF4A3, EIF4E3, EIF5A, ELK1, ELL2, EMD, EMILIN2, EMP1, ENKD1, EPB41L3, EPG5, EPM2AIP1, ERICH1, ERP29, ESYT1, ETF1, ETS2, ETV3, ETV5, EVI2B, EXOSC5, F2RL1, FAAH2, FABP5, FAM111A, FAM117B, FAM120A, FAM13A, FAM174A, FAM177A1, FAM217B, FAM78A, FASN, FBP1, FBXO28, FCAR, FCER1A, FCER1G, FCGBP, FCHO1, FCMR, FDFT1, FERMT3, FES, FEZ1, FFAR2, FFAR3, FHIP2A, FIG4, FKBP2, FMNL3, FNDC3B, FOXN3, FRAT1, FRAT2, FRS3, FSCN1, FTH1, FUT4, FZD2, G0S2, G3BP1, GABARAPL1, GABPB2, GADD45B, GALC, GATAD2B, GCH1, GCHFR, GDE1, GEMIN4, GJB2, GK, GLIPR1, GLIPR2, GLMP, GMCL1, GMFB, GMPPB, GNA12, GNA15, GNL2, GNL3, GNPDA1, GOSR2, GPNMB, GPR137B, GPR160, GPR35, GPR42, GPR65, GPR84, GPSM2, GRAMD1A, GRINA, GRK2, GTF2H3, GTF3C6, GTPBP4, H2AZ1, HAL, HAMP, HCAR2, HCAR3, HCK, HCN4, HEBP2, HEG1, HEXB, HEY1, HHEX, HIF1A, HILPDA, HIVEP1, HK1, HLA-DMB, HLA-DRA, HMGB2, HMGCS1, HMGN4, HMOX1, HMOX2, HNMT, HNRNPM, HPCAL1, HPRT1, HS3ST1, HSD17B11, HSDL2, HSP90AA1, HSP90AB1, HSP90B1, HSPA4, HSPA5, HSPA6, HSPBAP1, HSPD1, HSPE1, HSPH1, HVCN1, HYOU1, ICAM1, IDH1, IER3, IER5, IFFO1, IFNAR1, IFNGR2, IFRD1, IGF2R, IKBIP, IKBKE, IL10, IL16, IL18BP, IL1A, IL1B, IL1RN, IL4I1, IL6, IL6R, ILF2, ILF3, IMPA2, ING1, ING2, INKA2, INPP5D, INSIG1, IRAG2, IRAK2, IRAK3, ITGA5, ITGAE, ITGB7, ITK, ITPK1, ITPKB, IVNS1ABP, JARID2, JKAMP, JMJD1C, JPT1, JUN, JUNB, KANSL1, KAT8, KATNB1, KBTBD11, KBTBD8, KCNJ2, KCTD12, KDELR2, KIAA0319L, KIAA0513, KIF21B, KIF22, KIF27, KIF3B, KIT, KLF2, KLHDC2, KLHDC3, KLHDC8B, KLHL5, KRAS, KYNU, LACC1, LACTB, LAD1, LAIR1, LAIR2, LAMB3, LAMP3, LAMTOR1, LARP4, LARS1, LAT, LAT2, LBH, LBR, LDHA, LGALS1, LGALS3, LGMN, LHFPL2, LILRA5, LILRB1, LILRB2, LILRB4, LIME1, LIMK2, LIMS1, LIN7A, LMBRD1, LMNB1, LMNB2, LMO4, LONRF1, LPAR2, LPIN2, LRCH4, LRRC37B, LRRC75A, LTA4H, LTB4R, LY9, LYN, LYPD1, LYRM7, M6PR, MAD2L2, MAFB, MAFF, MAGEE1, MAN2A2, MAN2B2, MANF, MANSC1, MAP1LC3A, MAP2K4, MAP3K3, MAP3K8, MAP4K2, MAPK6, MAPRE1, MARCKS, MARCO, MAST3, MAT2A, MAU2, MB21D2, MCL1, MCM5, MCOLN2, MCTP1, MED7, MED8, MEF2D, METTL1, METTL25, MFGE8, MFNG, MGLL, MGST1, MGST2, MICOS13, MIDEAS, MIF, MIF4GD, MILR1, MIS18BP1, MKLN1, MLH1, MLLT11, MLLT6, MMP25, MNDA, MOB1A, MOB3C, MORF4L2, MPC2, MPPE1, MPZL1, MRPL14, MRPL15, MRPL24, MRTO4, MS4A4A, MS4A6A, MS4A7, MSANTD3, MSL1, MT1A, MT1E, MT1F, MT1G, MT1H, MT1X, MT2A, MTARC1, MTCP1, MTF1, MTHFD1L, MTHFD2, MTMR11, MXD4, MYC, MYDGF, MYO1F, MYO7A, N4BP1, N4BP2L1, NABP1, NAT10, NBN, NCEH1, NCR3LG1, NDN, NDUFV2, NECAP1, NELFE, NFE2, NFE2L2, NFE2L3, NFKB1, NFKB2, NFKBIA, NFKBIB, NFKBIE, NFKBIZ, NHERF1, NHP2, NHS, NHSL2, NIBAN2, NIFK, NIN, NLN, NLRP1, NLRP12, NLRX1, NME1, NOA1, NOL6, NOL7, NOLC1, NOP16, NPEPL1, NPRL2, NR3C1, NRAS, NRBF2, NRDE2, NRG1, NRP1, NT5DC1, NUAK2, NUDT1, NUP214, NUP62, NXT1, OCEL1, OGFRL1, OLFML2B, OPRL1, ORM1, ORM2, OSBPL7, OSTC, OXER1, OXR1, OXSR1, P2RX4, P2RX7, P2RY2, P4HA1, P4HB, PAG1, PAICS, PAK1, PAK1IP1, PALLD, PAN3, PANX2, PARD6A, PARVB, PBX3, PCED1B, PCGF1, PDCD5, PDE4B, PDIA6, PDLIM5, PDPK1, PDSS1, PDZD8, PEA15, PECAM1, PELI2, PFKFB3, PFKFB4, PGA3, PGA5, PGK1, PGM3, PHF3, PHKA2, PHLDA1, PI3, PIK3AP1, PIM2, PIM3, PIP4P2, PISD, PIWIL4, PLA2G7, PLAGL2, PLAU, PLAUR, PLCB1, PLCB2, PLCG1, PLCL2, PLD3, PLEK, PLEKHF2, PLEKHG3, PLEKHO2, PLIN2, PLK3, PLPP3, PLTP, PLXDC2, PNKD, PNPLA1, PNPLA8, POFUT1, POLR3GL, POMP, POTEF, POTEM, POU2F2, PPARG, PPM1M, PPP1R12B, PPP1R14B, PPP1R15A, PPP1R17, PPP1R3D, PPP4R1, PPRC1, PRAM1, PRAMEF13, PRDX1, PRDX4, PRKCB, PRKCSH, PRKCZ, PRRC2B, PSD4, PSMA1, PSMA6, PSMC2, PSMC3, PSMC4, PSMD1, PSMD14, PSRC1, PSTPIP1, PSTPIP2, PTAFR, PTGER2, PTGER4, PTGES, PTPN12, PTPN2, PTTG1IP, PUM3, PUS3, PXN, PYCARD, PYGL, QKI, QSOX1, R3HDM2, RAB10, RAB11FIP1, RAB11FIP4, RAB37, RAB5A, RAB5C, RAB8B, RAF1, RALBP1, RALGDS, RAN, RAP1B, RAP1GAP2, RAP2C, RAPGEF6, RAPH1, RARA, RASGRP2, RASSF1, RASSF4, RASSF7, RBM12, RBM33, RBP7, RCBTB2, REL, RELA, RELB, REM2, RERE, RFX1, RFX5, RGCC, RGL1, RGS14, RGS18, RGS2, RHEB, RHOT1, RHOU, RILPL2, RIN2, RNASE4, RNASE6, RNF113A, RNF144B, RNF166, RNF44, RPF2, RPGR, RPL34, RPS21, RPS24, RPS6KA5, RPS7, RPUSD1, RRAGD, RRS1, RSBN1L, RSPH3, RTN2, RTN3, RUNX2, S100Z, S1PR4, SAMSN1, SAP30, SAXO6, SCAP, SCPEP1, SDC2, SDF2L1, SEC23B, SEC24A, SEC61B, SEC61G, SEH1L, SELENOS, SELENOT, SEMA4D, SERP1, SERPINB2, SERPINB8, SERPINB9, SESN1, SETD1B, SGK1, SGPL1, SGPP2, SIGIRR, SIL1, SIRPA, SIT1, SKIL, SLAMF7, SLC11A2, SLC12A9, SLC15A3, SLC16A10, SLC16A5, SLC19A1, SLC1A3, SLC20A1, SLC22A15, SLC24A4, SLC25A13, SLC25A14, SLC25A24, SLC25A25, SLC26A6, SLC27A1, SLC27A3, SLC2A6, SLC30A1, SLC35A1, SLC35B1, SLC35B2, SLC35F5, SLC39A1, SLC39A8, SLC3A2, SLC40A1, SLC43A3, SLC44A1, SLC44A2, SLC45A4, SLC46A2, SLC7A1, SLC7A5, SLCO2B1, SLCO3A1, SLCO4A1, SLF2, SLPI, SLTM, SLX1A, SMAD3, SMARCA2, SMARCD3, SMG9, SMPD1, SMPDL3A, SNAI3, SNRK, SNX24, SOCS1, SOCS3, SOD2, SORL1, SOS1, SOX4, SPCS2, SPCS3, SPG11, SPP1, SPPL2A, SPSB3, SPTSSA, SQLE, SRC, SREBF1, SRP54, SRPK2, SRPRB, SRSF2, SRSF3, SRSF7, SSBP2, SSH3, ST3GAL2, STARD3NL, STARD8, STAT5B, STIM1, STIP1, STK24, STT3A, STX10, SUCNR1, SULF2, SULT1A1, SULT1A4, SULT1B1, SUN2, SURF4, SVIL, SWAP70, SWSAP1, SYNCRIP, SYTL1, TACC3, TAF4, TAF4B, TALDO1, TANK, TAX1BP3, TBC1D10C, TBC1D20, TBCC, TBL1X, TCEAL9, TCF20, TCF7L2, TCFL5, TCP1, TDG, TFG, TFRC, TGFA, TGFBR2, THBS1, TICAM1, TIFA, TIMM23, TIMP1, TIMP2, TJAP1, TK2, TKT, TLNRD1, TLR2, TLR6, TM6SF1, TM9SF4, TMCC3, TMED2, TMED9, TMEM138, TMEM165, TMEM175, TMEM185B, TMEM245, TMEM45B, TMEM71, TMEM80, TMEM97, TMLHE, TMX2, TMX4, TNF, TNFAIP2, TNFAIP3, TNFAIP6, TNFRSF10B, TNFRSF10C, TNFRSF4, TNFSF12, TNIP1, TNIP3, TNRC6B, TNS3, TOM1, TOMM40, TOP1MT, TP53BP2, TP53INP2, TPRG1L, TRA2B, TRABD, TRAF1, TRAF3, TRAF3IP3, TRIB1, TRIM36, TRIM52, TRIM8, TRIP10, TRPT1, TSHZ3, TSPAN32, TST, TTL, TTYH3, TUBA1C, TUBB, TUBB6, TUFT1, TUT7, TWF2, TXLNA, TYMP, UBA6, UBE2E1, UBE2N, UBE3C, UBE4B, UBR3, UBXN11, UCHL3, UGP2, ULK1, UPB1, VAMP1, VASP, VCL, VCP, VILL, VIPR1, VPS37C, VPS8, VSIR, WDFY3, WDR12, WDR4, WLS, WRAP73, WTAP, XBP1, XKR8, XRCC1, XYLT2, YARS1, YPEL5, YRDC, YTHDF3, YWHAG, ZBTB34, ZBTB4, ZBTB46, ZC3H12A, ZC3H12C, ZDHHC1, ZDHHC7, ZDHHC9, ZEB2, ZFAND2B, ZFP36, ZNF18, ZNF185, ZNF358, ZNF362, ZNF439, ZNF467, ZNF524, ZNF593, ZNF598, ZNF746, ZPR1, ZSWIM4, ZYG11B
Column: pone.0097702.s011.xlsx-Pam3CSK4_stats_prior_to_FC-Symbol
Caption: the media control (full listings of identified transcripts given as EXCEL Files S3 & **S4**)  Pam3CSK4 time course data. Listings of transcripts from 1202 significant transcript list whose mean expression was 1.8 FC different to media control at each time point from Figure 3.(XLSX)  Click here for additional data file

Genes (876): ABCA1, ABCE1, ABCF1, ABHD5, ACOD1, ACOT9, ACP2, ACSL1, ACSL4, ACSS2, ACTB, ACTG1, ACTN1, ADA, ADA2, ADAM17, ADAM19, ADAMDEC1, ADAP2, ADCY10, ADCY4, ADGRE1, ADGRE2, ADM, ADORA2A, ADTRP, AGAP4, AGAP6, AGO1, AGO4, AGTPBP1, AHR, AIMP2, AK2, ALCAM, ALDH1A1, ALG3, ALYREF, AMPD3, ANG, ANKRD13D, ANKRD55, ANTXR2, ANXA11, ANXA2, ANXA5, AP1B1, AQP9, ARAP3, ARF4, ARFGAP3, ARHGAP25, ARHGAP31, ARHGAP9, ARHGDIA, ARL5B, ARSG, ASAP2, ASF1B, ASGR1, ASGR2, ASRGL1, ATF3, ATF5, ATG7, ATL3, ATP13A3, ATP1A1, ATP1B3, ATP2A2, ATP2A3, ATP5MC1, AZIN1, B4GALT5, BACC1, BATF, BATF3, BAZ1A, BAZ2B, BCL2A1, BCL3, BID, BIRC3, BMF, BMP6, BOP1, BRI3BP, BRICD5, BTG2, BTG3, C10orf105, C1QB, C1QC, C1orf122, C3AR1, C3orf62, CA4, CABIN1, CALR, CALU, CAMK2G, CANX, CARHSP1, CASP4, CASP5, CASP8, CAT, CCDC28A, CCL19, CCL2, CCL20, CCL23, CCL3, CCL3L1, CCL3L3, CCL4, CCL4L1, CCL4L2, CCL8, CCM2, CCM2L, CCNJL, CCNL1, CCNYL1, CCPG1, CCR2, CCRL2, CCT3, CD163, CD1C, CD1D, CD300A, CD300LB, CD300LF, CD302, CD40, CD40LG, CD44, CD52, CD58, CD68, CD80, CD82, CD83, CD86, CDA, CDC42EP2, CDKN1A, CELF1, CELF2, CEP152, CEP19, CEP63, CES1, CFB, CHORDC1, CIDEB, CKAP4, CKLF, CLCC1, CLEC10A, CLEC1A, CLEC4D, CLEC4E, CLEC7A, CLIC4, CLTA, CMTM2, CNOT9, CNPY3, COL13A1, COLGALT1, COQ8A, COQ8B, COXFA4L3, CPED1, CPVL, CREB5, CRELD2, CRTAP, CSAD, CSK, CSRNP1, CSTB, CTPS1, CTSB, CTSC, CTSH, CTSL, CTSS, CXCL1, CXCL16, CXCL2, CXCL8, CXCR2, CYBB, CYBRD1, CYFIP1, CYP20A1, CYP4B1, CYP4F3, CYRIA, DCANP1, DDX21, DEF8, DENND10, DESI1, DGAT1, DGKD, DGLUCY, DHRS7, DHX34, DLEU7, DMXL2, DNAAF1, DNAJA1, DNAJB11, DNAJB9, DNAJC3, DNAJC5, DNM1L, DNPH1, DOCK8, DPEP2, DPEP3, DPH3, DPP3, DRAM1, DSE, DUS2, DUSP2, DUSP5, DYNLT3, EBI3, ECE1, EDN1, EEF1AKMT3, EGLN1, EGR3, EHD1, EHD4, EIF3B, EIF5A, ELK1, ELL2, EMILIN2, EMP1, ENKD1, EPB41L3, EPG5, EPM2AIP1, ETF1, ETS2, ETV3, ETV5, EVI2B, EXOSC5, F2RL1, FAAH2, FABP5, FAM117B, FAM13A, FAM174A, FAM177A1, FAM217B, FAM78A, FASN, FBP1, FCAR, FCER1A, FCER1G, FCGBP, FCHO1, FERMT3, FES, FEZ1, FFAR2, FFAR3, FIG4, FKBP2, FMNL3, FNDC3B, FRAT1, FRAT2, FSCN1, FTH1, FUT4, FZD2, G0S2, G3BP1, GABPB2, GADD45B, GCH1, GCHFR, GDE1, GEMIN4, GJB2, GK, GLIPR1, GLIPR2, GLMP, GMPPB, GNA15, GNL3, GNPDA1, GOSR2, GPNMB, GPR137B, GPR160, GPR35, GPR42, GPR65, GPR84, GPSM2, GRAMD1A, GRINA, GTF3C6, GTPBP4, HAL, HAMP, HCAR2, HCAR3, HCK, HCN4, HEG1, HEY1, HHEX, HIF1A, HILPDA, HIVEP1, HK1, HLA-DMB, HMGB2, HMGCS1, HMOX1, HMOX2, HNMT, HNRNPM, HS3ST1, HSD17B11, HSDL2, HSP90AA1, HSP90AB1, HSP90B1, HSPA5, HSPA6, HSPBAP1, HSPD1, HSPE1, HSPH1, HVCN1, HYOU1, ICAM1, IDH1, IER3, IER5, IFFO1, IFNAR1, IFNGR2, IGF2R, IKBIP, IKBKE, IL10, IL18BP, IL1A, IL1B, IL1RN, IL4I1, IL6, IL6R, ILF3, IMPA2, ING1, INKA2, INPP5D, INSIG1, IRAG2, IRAK2, IRAK3, ITGA5, ITGB7, ITPK1, IVNS1ABP, JARID2, JKAMP, JMJD1C, JPT1, JUN, JUNB, KATNB1, KBTBD11, KCNJ2, KDELR2, KIAA0319L, KIAA0513, KIF27, KIF3B, KIT, KLHDC8B, KLHL5, KYNU, LACC1, LACTB, LAD1, LAIR1, LAIR2, LAMB3, LAMP3, LARP4, LARS1, LAT2, LBR, LDHA, LGALS1, LGALS3, LGMN, LHFPL2, LILRA5, LILRB1, LILRB2, LILRB4, LIME1, LIMK2, LIN7A, LMNB1, LMNB2, LONRF1, LRCH4, LRRC75A, LTA4H, LTB4R, LYN, LYPD1, MAD2L2, MAFB, MAFF, MAN2A2, MANF, MANSC1, MAP1LC3A, MAP3K3, MAP3K8, MAPK6, MARCKS, MARCO, MAST3, MAT2A, MB21D2, MCL1, MCOLN2, MCTP1, METTL1, MFGE8, MGLL, MGST1, MGST2, MIF, MILR1, MIS18BP1, MLLT11, MLLT6, MMP25, MNDA, MOB3C, MORF4L2, MPPE1, MPZL1, MRPL14, MRPL15, MRTO4, MS4A4A, MS4A6A, MS4A7, MT1A, MT1E, MT1F, MT1G, MT1H, MT1X, MT2A, MTARC1, MTF1, MTHFD1L, MTHFD2, MTMR11, MXD4, MYC, MYDGF, MYO1F, MYO7A, N4BP1, NABP1, NAT10, NBN, NCEH1, NCR3LG1, NDN, NECAP1, NFE2, NFE2L3, NFKB1, NFKB2, NFKBIA, NFKBIB, NFKBIE, NFKBIZ, NHERF1, NHS, NHSL2, NIBAN2, NIN, NLN, NLRP1, NLRP12, NLRX1, NME1, NOLC1, NOP16, NPEPL1, NR3C1, NRAS, NRG1, NRP1, NUAK2, NUDT1, NUP214, NUP62, NXT1, OGFRL1, OLFML2B, OPRL1, ORM1, ORM2, OSTC, OXER1, OXSR1, P2RX4, P2RX7, P2RY2, P4HA1, P4HB, PAG1, PAICS, PAK1IP1, PALLD, PANX2, PARD6A, PARVB, PCED1B, PCGF1, PDCD5, PDE4B, PDIA6, PDLIM5, PDSS1, PDZD8, PEA15, PECAM1, PELI2, PFKFB3, PFKFB4, PGA3, PGA5, PGK1, PGM3, PHLDA1, PI3, PIK3AP1, PIM2, PIM3, PIP4P2, PISD, PIWIL4, PLA2G7, PLAGL2, PLAU, PLAUR, PLCB1, PLCB2, PLEK, PLEKHF2, PLEKHG3, PLEKHO2, PLIN2, PLK3, PLPP3, PLTP, PLXDC2, PNKD, PNPLA1, POFUT1, POTEM, POU2F2, PPARG, PPM1M, PPP1R12B, PPP1R14B, PPP1R15A, PPP1R17, PPP1R3D, PPP4R1, PPRC1, PRAM1, PRAMEF13, PRDX1, PRDX4, PRKCSH, PRKCZ, PSD4, PSMA1, PSMA6, PSMC3, PSMC4, PSMD1, PSMD14, PSRC1, PSTPIP1, PSTPIP2, PTAFR, PTGER2, PTGER4, PTGES, PTPN2, PUM3, PUS3, PXN, PYCARD, PYGL, QKI, QSOX1, RAB11FIP1, RAB11FIP4, RAB37, RAB5A, RAB5C, RALGDS, RAN, RAP1GAP2, RAPGEF6, RAPH1, RASSF1, RASSF4, RBP7, RCBTB2, REL, RELA, RELB, REM2, RERE, RGL1, RGS14, RGS2, RHOT1, RHOU, RILPL2, RIN2, RNASE4, RNASE6, RNF144B, RNF166, RNF44, RPF2, RPL34, RPS21, RPS24, RPS6KA5, RPS7, RRS1, RSPH3, RTN2, RTN3, RUNX2, S100Z, S1PR4, SAMSN1, SAP30, SAXO6, SCPEP1, SDC2, SDF2L1, SEC23B, SEC61G, SEH1L, SELENOS, SELENOT, SEMA4D, SERPINB2, SERPINB8, SERPINB9, SETD1B, SGK1, SGPL1, SGPP2, SIGIRR, SIRPA, SIT1, SKIL, SLAMF7, SLC11A2, SLC12A9, SLC15A3, SLC16A10, SLC16A5, SLC19A1, SLC1A3, SLC22A15, SLC24A4, SLC25A13, SLC25A24, SLC27A1, SLC27A3, SLC2A6, SLC30A1, SLC35B1, SLC35B2, SLC39A1, SLC39A8, SLC40A1, SLC43A3, SLC44A1, SLC44A2, SLC45A4, SLC46A2, SLC7A1, SLC7A5, SLCO2B1, SLCO3A1, SLCO4A1, SLF2, SLPI, SLX1A, SMAD3, SMARCD3, SMG9, SMPDL3A, SNAI3, SNX24, SOCS1, SOCS3, SOD2, SORL1, SOS1, SOX4, SPCS3, SPP1, SPPL2A, SPTSSA, SQLE, SRC, SRPK2, SSBP2, SSH3, ST3GAL2, STARD3NL, STARD8, STAT5B, STIP1, STT3A, STX10, SUCNR1, SULF2, SULT1A1, SULT1A4, SULT1B1, SURF4, SVIL, SWAP70, SWSAP1, SYNCRIP, SYTL1, TACC3, TAF4B, TALDO1, TANK, TBC1D10C, TBC1D20, TCEAL9, TCF7L2, TCFL5, TCP1, TFG, TFRC, TGFA, THBS1, TICAM1, TIFA, TIMP1, TIMP2, TJAP1, TKT, TLNRD1, TLR2, TLR6, TM6SF1, TM9SF4, TMCC3, TMED9, TMEM165, TMEM185B, TMEM45B, TMEM71, TMLHE, TMX4, TNF, TNFAIP2, TNFAIP3, TNFAIP6, TNFRSF10B, TNFRSF10C, TNFRSF4, TNFSF12, TNIP1, TNIP3, TNS3, TOM1, TOMM40, TOP1MT, TP53BP2, TP53INP2, TRAF1, TRAF3, TRIB1, TRIM36, TRIM8, TRIP10, TSHZ3, TSPAN32, TST, TTL, TTYH3, TUBA1C, TUBB, TUBB6, TUFT1, TUT7, TYMP, UBE2E1, UBXN11, UCHL3, UGP2, ULK1, UPB1, VAMP1, VCL, VILL, VIPR1, VPS37C, VPS8, VSIR, WDFY3, WDR12, WDR4, WLS, WRAP73, WTAP, XBP1, XKR8, YARS1, YRDC, YWHAG, ZBTB34, ZBTB46, ZC3H12A, ZC3H12C, ZDHHC1, ZDHHC9, ZEB2, ZFP36, ZNF185, ZNF362, ZNF467, ZNF593, ZNF746, ZPR1, ZSWIM4, ZYG11B
Column: pone.0097702.s011.xlsx-Pam3CSK4_1202_list-Symbol

Genes (8): CCL20, CCL3, CCL3L1, CCL4L1, COXFA4L3, IL1B, NR3C1, SLC39A8
Column: pone.0097702.s011.xlsx-Pam3CSK4_1_8FC_list_0_hour-Symbol

Genes (166): ACOD1, ADAMDEC1, ADCY10, ADORA2A, ARL5B, ATF3, ATP5MC1, AZIN1, BATF, BATF3, BCL2A1, BID, BIRC3, BTG2, C3AR1, CCL2, CCL20, CCL23, CCL3, CCL3L1, CCL3L3, CCL4, CCL4L1, CCL4L2, CCL8, CCR2, CCRL2, CD40, CD44, CD83, CDC42EP2, CLIC4, COXFA4L3, CREB5, CSRNP1, CXCL1, CXCL2, CXCL8, CYP4B1, DNAAF1, DNAJA1, DRAM1, DUSP2, DUSP5, EBI3, EDN1, EGR3, ELL2, EPM2AIP1, ETV3, FAM78A, FCAR, FEZ1, FFAR2, FRAT2, FSCN1, FTH1, FUT4, G0S2, GADD45B, GCH1, GJB2, GPR35, GPR84, HCAR2, HCAR3, HEY1, HHEX, HIVEP1, HK1, ICAM1, IER3, IER5, IL1A, IL1B, IL1RN, IL4I1, IL6, INKA2, IRAK2, JUN, JUNB, KCNJ2, KYNU, LAIR1, LAMB3, LAMP3, LGALS3, LONRF1, MAFB, MAFF, MAP3K8, MARCKS, MCTP1, MS4A7, MTF1, NBN, NCR3LG1, NDN, NFE2L3, NFKB1, NFKB2, NFKBIA, NFKBIE, NFKBIZ, ORM1, ORM2, P2RX4, P2RX7, PDE4B, PHLDA1, PI3, PIM3, PLAGL2, PLAU, PLAUR, PLEK, PLEKHF2, PLK3, PNPLA1, PPP1R15A, PTAFR, PTGER2, PTGES, REL, RILPL2, RIN2, RNF144B, SAMSN1, SERPINB2, SERPINB8, SERPINB9, SGK1, SKIL, SLAMF7, SLC11A2, SLC25A24, SLC2A6, SLC35B2, SLC39A8, SLC43A3, SLC46A2, SMG9, SMPDL3A, SOCS3, SOD2, SRC, STARD8, SWSAP1, TBC1D20, THBS1, TICAM1, TLNRD1, TLR2, TNF, TNFAIP2, TNFAIP3, TNFAIP6, TP53BP2, TRAF1, TTL, TUBB, UPB1, ZC3H12A, ZC3H12C, ZFP36
Column: pone.0097702.s011.xlsx-Pam3CSK4_1_8FC_1_hour-Symbol

Genes (509): ABCF1, ABHD5, ACOD1, ACSL1, ADA, ADAM17, ADAMDEC1, ADAP2, ADCY4, ADGRE1, ADM, ADORA2A, ADTRP, AGO4, AHR, AK2, ALCAM, ALG3, AMPD3, ANG, ANXA11, ANXA2, AQP9, ARAP3, ARF4, ARHGAP25, ARHGAP31, ARHGAP9, ARL5B, ASAP2, ASGR1, ATF3, ATF5, ATG7, ATP1B3, ATP5MC1, AZIN1, B4GALT5, BATF, BATF3, BAZ1A, BCL2A1, BCL3, BID, BIRC3, BMF, BRI3BP, BRICD5, BTG2, BTG3, C10orf105, C1orf122, C3AR1, C3orf62, CA4, CAMK2G, CASP4, CASP5, CASP8, CCL19, CCL2, CCL20, CCL23, CCL3, CCL3L1, CCL3L3, CCL4, CCL4L1, CCL4L2, CCL8, CCM2, CCM2L, CCNJL, CCNYL1, CCR2, CCRL2, CD1D, CD300A, CD300LB, CD300LF, CD40, CD44, CD58, CD80, CD82, CD83, CD86, CDC42EP2, CDKN1A, CELF1, CELF2, CEP19, CEP63, CES1, CIDEB, CKAP4, CKLF, CLEC4D, CLEC4E, CLIC4, CMTM2, CNOT9, COQ8B, COXFA4L3, CPED1, CREB5, CSRNP1, CXCL1, CXCL2, CXCL8, CXCR2, CYBRD1, CYFIP1, CYP4B1, CYRIA, DCANP1, DDX21, DEF8, DENND10, DMXL2, DNAAF1, DNAJA1, DNAJB11, DNAJB9, DNAJC5, DPEP2, DPEP3, DPH3, DRAM1, DSE, DUSP2, DUSP5, DYNLT3, EBI3, ECE1, EDN1, EEF1AKMT3, EGLN1, EGR3, EHD1, EHD4, ELK1, ELL2, EMILIN2, ENKD1, EPG5, EPM2AIP1, ETF1, ETS2, ETV3, F2RL1, FAAH2, FABP5, FAM13A, FAM174A, FAM177A1, FAM217B, FCAR, FCHO1, FES, FEZ1, FFAR2, FFAR3, FIG4, FKBP2, FMNL3, FRAT1, FRAT2, FSCN1, FTH1, FUT4, FZD2, G0S2, GABPB2, GADD45B, GCH1, GJB2, GK, GMPPB, GNA15, GPR35, GPR42, GPR65, GPR84, GPSM2, GRAMD1A, GRINA, HAL, HAMP, HCAR2, HCAR3, HCK, HCN4, HEY1, HHEX, HIF1A, HILPDA, HIVEP1, HK1, HMOX2, HNMT, HSPA6, HSPBAP1, ICAM1, IDH1, IER3, IER5, IFNGR2, IKBIP, IKBKE, IL1A, IL1B, IL1RN, IL4I1, IL6, IL6R, IMPA2, ING1, INKA2, INSIG1, IRAG2, IRAK2, IRAK3, ITGA5, IVNS1ABP, JMJD1C, JUNB, KATNB1, KBTBD11, KCNJ2, KIAA0319L, KIF27, KIF3B, KLHDC8B, KLHL5, KYNU, LACC1, LAIR1, LAIR2, LAMB3, LAMP3, LAT2, LGALS3, LHFPL2, LILRA5, LILRB1, LILRB2, LILRB4, LIMK2, LMNB2, LONRF1, LTB4R, MAFB, MAFF, MAN2A2, MANSC1, MAP1LC3A, MAP3K3, MAP3K8, MAPK6, MARCKS, MARCO, MAST3, MB21D2, MCOLN2, MCTP1, METTL1, MGLL, MGST2, MILR1, MIS18BP1, MMP25, MNDA, MOB3C, MPPE1, MPZL1, MRPL14, MS4A6A, MS4A7, MTARC1, MTF1, MTHFD2, MYC, NABP1, NBN, NCEH1, NCR3LG1, NECAP1, NFE2, NFE2L3, NFKB1, NFKB2, NFKBIA, NFKBIB, NFKBIE, NFKBIZ, NHS, NHSL2, NLRP12, NLRX1, NME1, NOLC1, NOP16, NRAS, NUAK2, NUP214, NUP62, NXT1, OPRL1, ORM1, ORM2, OXER1, OXSR1, P2RX4, P2RX7, P2RY2, PALLD, PANX2, PDE4B, PDLIM5, PEA15, PECAM1, PELI2, PFKFB3, PFKFB4, PHLDA1, PI3, PIK3AP1, PIM2, PIM3, PIP4P2, PIWIL4, PLA2G7, PLAGL2, PLAU, PLAUR, PLEK, PLEKHF2, PLEKHG3, PLEKHO2, PLIN2, PLK3, PLPP3, PNPLA1, POU2F2, PPARG, PPP1R15A, PPP1R17, PPP1R3D, PPRC1, PRAM1, PRKCZ, PSMA6, PSMC4, PSRC1, PSTPIP1, PSTPIP2, PTAFR, PTGER2, PTGER4, PTGES, PTPN2, PXN, PYCARD, PYGL, QKI, RAB11FIP1, RAB11FIP4, RAB37, RALGDS, RAPH1, RASSF4, RBP7, RCBTB2, REL, RELA, RELB, REM2, RERE, RGL1, RGS14, RGS2, RHOT1, RHOU, RILPL2, RIN2, RNASE4, RNF144B, RSPH3, RTN2, RUNX2, S100Z, S1PR4, SAMSN1, SAP30, SDF2L1, SEMA4D, SERPINB2, SERPINB8, SERPINB9, SGK1, SGPP2, SIRPA, SKIL, SLAMF7, SLC11A2, SLC12A9, SLC15A3, SLC16A5, SLC19A1, SLC1A3, SLC22A15, SLC24A4, SLC25A24, SLC27A1, SLC2A6, SLC35B2, SLC39A8, SLC40A1, SLC43A3, SLC45A4, SLC46A2, SLC7A5, SLCO4A1, SLF2, SLPI, SMAD3, SMG9, SMPDL3A, SOCS1, SOCS3, SOD2, SOS1, SPP1, SPPL2A, SPTSSA, SQLE, SRC, SSH3, ST3GAL2, STARD3NL, STARD8, STX10, SUCNR1, SULF2, SULT1B1, SWAP70, SWSAP1, TACC3, TALDO1, TANK, TCF7L2, TCFL5, TFRC, TGFA, THBS1, TICAM1, TIFA, TIMP2, TLR6, TM6SF1, TMCC3, TMEM185B, TMEM45B, TMLHE, TNF, TNFAIP2, TNFAIP3, TNFAIP6, TNFRSF10B, TNFRSF10C, TNFRSF4, TNIP1, TNIP3, TOM1, TOP1MT, TP53BP2, TP53INP2, TRAF1, TRAF3, TRIB1, TRIM36, TRIM8, TRIP10, TSHZ3, TSPAN32, TST, TTL, TUBB6, TUT7, UBE2E1, UGP2, UPB1, VILL, VSIR, WTAP, XBP1, XKR8, YRDC, ZBTB34, ZBTB46, ZC3H12A, ZC3H12C, ZEB2, ZFP36, ZNF467, ZNF593, ZNF746, ZSWIM4
Column: pone.0097702.s011.xlsx-Pam3CSK4_1_8FC_3_hour-Symbol

Paper: PMC4026482 (part 1 of 4)
